Gene lists read by software from the paper's tables and supplementary files (Rummagene). Names were converted to human gene symbols, whatever the organism studied; row order is not kept.

Genes (268): KCNK9, PLEKHA2, TPK1, DLEC1, RNF157, PCDH9, LTK, VSTM2L, KCNT1, TPP2, UBALD1, WNT9A, KCND2, SLC6A20, HAPLN2, MARK2, PSMC3IP, SNRPA1, PPP3CA, CPEB1, TMEM163, EPB41L4A, BMPR2, JPH3, ENDOD1, ACP7, NT5E, SPATA20, VAV2, BOC, ZNF573, ST8SIA6, KCNJ2, PRPF38B, ADCY1, KDSR, PITPNC1, GBE1, ST8SIA5, DEXI, GALNTL6, MAP3K10, MTSS1, UVSSA, PRDM5, SLC6A6, GRIK1, RGS7, SERINC5, MRPS23, DPY30, NALF1, TAFA5, RIOX2, MTIF3, RBP4, MYO5A, NME9, SCLY, PTCHD4, GPR135, ZDHHC2, FNDC1, LMTK2, ADCYAP1, SLC30A1, CHRNB2, SLF2, TRIM67, HCN4, CDH2, TMTC4, FNDC3A, MAP1B, PHC1, DGAT1, ZNF749, ST8SIA2, KAZALD1, PPP1R26, NETO1, TPD52L2, RUNX1T1, DNAJB6, BRSK2, FGF11, EMX1, IL17D, KCNN3, TWIST2, HPS1, FOXF2, WWC1, DRC8, NFASC, CDH8, SLC39A4, FYN, COL18A1, PYGL, VTI1B, GLB1L3, GGH, CD38, ORC5, RPN1, WDR11, SPECC1, ILRUN, SLIT2, URM1, CBLB, MAF, SPINT1, LUZP2, CACYBP, FOXJ2, ADRA1D, PDHB, SCAMP5, RAB1B, CRELD1, ATP2C2, ZDHHC1, SFT2D2, FSIP1, ACTR3, HHATL, BTBD3, HNRNPD, AFDN, ABR, IGF1R, DOCK5, IRF2, IKZF2, GFRA1, CAMKK1, CHCHD5, ACOT12, CHD3, NOM1, PLXND1, STIP1, CLPTM1L, CCK, ZNF711, SPRED1, SLC24A3, RAB33A, ZNF335, MAL, ODAD1, FAM78B, SLC24A2, KCTD13, ZNF462, ROR1, PHYHIPL, CNBP, FAHD2B, ELOVL5, ZNF614, KBTBD11, ARL2, GNA13, IFT88, GABBR2, PYGO1, GANAB, TMEM255B, JPH4, SLC35F1, MEIS2, ZNF512, UBAP2, EPHA4, ADCY8, NKAIN3, PEX7, F3, ANXA5, POLR3B, MARCHF3, CSK, PLSCR3, PCSK5, PARP16, ARNT2, QKI, NUP54, PDXDC1, CCBE1, PTPN18, OLFM2, GATM, NRG3, ANKFY1, USP13, PDE9A, TNKS, OPCML, RUSF1, RALA, COG2, CUL5, SYT6, ABLIM2, KCNH1, CHCHD6, PPP2R5C, SLC22A23, CNR1, FARP1, DDX19A, AIG1, ATP2B1, LRRK1, COQ10B, NWD2, MYADML2, ARHGAP26, SRSF12, SMARCA5, SPATA6, MIOS, BTG3, CCND1, TTC8, SOX8, ZFY, FCGR1A, TMEM235, PCDH11X, ARID2, MAP2K5, UPP1, NOL4, EPHA6, AKAP1, SLITRK3, DEDD, DOK6, PTPN2, CCDC15, DCHS1, DOCK1, PTDSS2, METRNL, TOR1AIP1, AGA, PTPN12, MTRF1L, CACNA2D1, NAV1, ST3GAL1, DVL1, CLOCK, NTF3, DPM1, PRP4K, CBLL1, NBEA, HSPH1, DDO, MAN1A1, HS3ST4, ACAP3
Column: 12864_2013_6226_MOESM4_ESM.xlsx-273_novel_lncRNA_gene_pair-Unnamed_5
Caption: Among the 92,705 contig clusters identified in our data, **4**  Additional file 4: Supplementary data 1 containing three tables. Table 1. Contains information about all novel transcripts identified in this study. Table 2. Contains a list of 273 novel transcripts/protein-coding genes pairs originating at NBiPs and showing significantly positive expression correlation in PFC development. Table 3. Contains NBiPs identified in this study. (XLSX 3 MB)

Genes (1584): GSPT1, CDS1, IDH2, GPATCH4, PFKP, FNTB, SH3BP5L, KIFBP, ADGRL3, MRPL20, FNDC3A, DUSP6, SLC6A6, TBC1D9, MDGA1, MPZL3, KDM1A, TTC23L, XKR6, FAHD2A, GGT1, THEM5, NAB1, JAK2, SNF8, COG2, NSD3, MAP1B, SMG9, ZNF677, VPS53, TSPOAP1, PA2G4, ANKH, RAF1, PDCD6IP, KDM3A, UQCRFS1, BPHL, SMIM34, CACHD1, CLN5, SPATA6, ZMYM5, HMGN3, CAPN15, LNPK, ARHGAP22, NUP153, PLS1, BRWD3, TNFAIP8, TRIM2, MTURN, FKBP14, GHRL, ARHGAP26, EMX1, DCDC2B, IGF1R, CAAP1, ZFP2, MFAP1, SGMS1, GNA14, ZHX2, PTEN, CHRNE, MTIF2, MIER2, POLR3H, CASP2, APLP1, PITPNC1, SLBP, EGLN1, H2BC15, FOLH1, ERBIN, ATG16L2, RHCG, LMTK2, MAP7D1, HDAC6, PACSIN1, EML6, SEPTIN6, CTPS1, TNFRSF21, FAHD2B, SCAMP5, CD8A, SMC2, GPR63, KHSRP, ILF3, ELOB, ECHDC1, ISOC1, MAP1LC3B, PIWIL4, CDH2, ZFR, POLE4, TRIM72, TMEM151B, KAT6B, IFT88, DGCR6L, ADA, PPIA, DNER, GUCY1A2, RPL30, SCLY, LHFPL7, UPP1, GRM3, BCL2L14, NFYC, AGO2, RPL36A, ANKRD34C, MEIS2, RTN4RL1, FYCO1, KIF16B, CXXC5, TMEM163, ZNF266, PCDHA12, PTOV1, ADCY2, MAT2A, NOTCH2, CD164, COMMD10, HIGD1A, MSL1, MYL12A, PRKAA1, DEFB107B, ACYP2, ZNF471, PPP2CA, NCOA5, ZDHHC2, TAOK3, RBP4, PYGB, PYGL, B3GNT2, ZNF420, ARHGAP28, GREM1, KCNT1, PRKCA, ASAP2, PMEPA1, IRF2, SPINT1, HS3ST2, FEM1B, TOM1L1, ARSB, TSC22D2, RAB1B, TCF12, JPH3, TMEFF2, COQ10B, ZNF614, KCNS3, ITGB8, ULBP3, FUCA2, C1orf21, TAFA5, USP3, STIM1, BTG3, FERMT2, SMC5, PERP, STXBP1, PRTG, SLC30A9, CTR9, ZNF615, LETM2, NRG1, HERC6, RPIA, TNK1, PNPLA4, DGKD, TMCC1, ZNF639, FUT9, DUSP12, CDON, INPP5E, DYNC1LI1, SLC66A2, ADAMTSL3, DDX56, ZMYND11, GTSE1, SALL3, CD38, PLOD2, ST8SIA5, ASH2L, EPHA6, SEC61A1, PAK2, DCTPP1, ZNF428, ZNF225, CDH7, CDC37L1, ADCYAP1R1, JDP2, KLF13, TCHH, FBXW7, PTGIS, SLF2, NASP, FIGNL1, CDC73, ZNF367, LEO1, PALS2, SMAD1, EPG5, RAVER2, ZNF226, MAP10, YRDC, PKM, SPAG4, ARMC5, XK, PEPD, MMD2, KCNK9, KRABD3, ARFGEF3, KCTD6, KCND2, SLC35F1, COPS7A, ELOVL5, PYGO1, TFIP11, ROCK1, ASAP1, RNF157, SHC3, SPECC1, ZNF76, SRPK1, PUF60, TTBK1, HYOU1, SNX14, CROCC, DDX19A, PROZ, CDK5RAP1, UXT, CYB5R2, GDF11, NUDT19, UBE2L6, SCYL1, NAMPT, CYP4V2, CHPT1, IKZF2, SLC39A4, ATIC, PAPOLA, MACROH2A1, CDC42EP2, GRIK3, RAB33A, TBC1D30, SLC1A3, SLC19A2, FAM135A, APBA1, DTNB, KCNH3, NAGA, CYBC1, FZD3, MTDH, IAH1, ZNF546, COL15A1, BPGM, ASIC2, C4BPA, ERFE, GRSF1, SAMD13, ARNT2, ENDOD1, RAI14, COL18A1, ZNF550, MYADML2, ARL6, EPB41L4A, SRSF1, BRAF, PAN3, ZNF410, NEIL1, ZNF487, DIPK2A, ST6GAL2, DMXL2, CYP7B1, USP13, WNK1, TRAK1, TM9SF3, LAMC1, SGCA, SRP72, DPF3, MCMBP, SSU72, C15orf40, RIPOR1, SLC25A38, NETO1, FNIP2, CDH10, VAV2, SFMBT2, HOMER1, PML, PCDH17, PRR29, B3GAT2, NDUFS4, KAZALD1, ACBD5, EIF4A3, MN1, CSNK1G3, SPAG9, CYREN, ZNF202, SCAF4, AMACR, SLC30A6, FTH1, CRELD1, OTUD5, IMMT, UBLCP1, LAMB2, ZNF438, KCNA1, PHYHIPL, CLSTN1, GTF2A1, CD2AP, TGFB1I1, CDH4, LRP1B, CTCF, EFCAB6, VDAC1, PON3, RUFY3, NT5DC1, CR1, ACAD9, NME6, PCDH9, ATP13A2, RIOX2, PCCA, SETD1A, ELAPOR2, NUP58, RIMS3, MBP, NDRG4, CLTA, TRIP11, SHROOM1, BCAR3, SRSF12, ZNF623, BOC, KCTD13, ABHD17C, INTS10, ARPC2, STXBP6, SPIDR, SLC25A51, ZNF711, SDK2, CDK13, IMPDH2, SUPT16H, SNX24, ANKRD12, PHYKPL, KATNB1, MTRF1L, TIAL1, CMTR1, EEF1AKMT1, NCAPH, RAD51AP2, DHDH, AIG1, PDZRN4, CABLES1, CCNL1, ZNF530, FOXO3, GBP4, SGCZ, TFRC, PARP8, NF1, SLC6A20, EIF5, SLC51B, FHIP2B, RALA, ACVR2A, JHY, INTU, PRSS37, PLD2, NADK2, SNAP91, PTPN12, NID1, RAI2, GRIN2A, SUPT4H1, KCTD8, HS6ST3, CPNE6, SLITRK3, KBTBD11, MTIF3, DLAT, TWSG1, UBE2N, SH3BGRL2, UBE2Q1, SEH1L, ZNF804A, PTPN4, RAB6A, MARVELD3, F3, RPS23, F7, SCN8A, FOXP1, PLXDC2, MTARC2, PPM1L, MIB2, SRCAP, GABRD, RNASEH2C, SYT15, DEDD, C1QL3, CCDC15, KLF9, MRPL58, ARID1A, CACNA2D3, LECT2, SSX2IP, ST3GAL1, DOCK9, PNPLA6, GAS7, KCNJ2, NTRK3, ASB1, SETBP1, CUTC, EED, NUAK1, ZNF79, HERPUD2, RALBP1, PHC1, PRDM2, SPRED1, RAB35, INO80, CLPTM1, ARID1B, SIRPA, TP53RK, MIOS, HDAC9, RIC1, CEP350, TEX30, SEMA4C, CCNG2, CUL1, ISG20, RPL24, TMTC4, B4GALT6, KDF1, GRWD1, FER, SRSF4, BEND4, NOL4, PABPC4, MRC2, ACTR2, NETO2, KCNH1, GBE1, CCNH, ITGAV, EEF1A2, SLC38A1, SUV39H2, QKI, TMEM231, CLVS2, MAN2A1, SERPINB8, EIF2B2, CAPRIN1, GRIA4, HECW2, ENAH, ELOVL4, SH3GLB1, RPL39, TIMM22, USF3, ST6GAL1, TAF4, ABRACL, MAN1A2, COPS3, DNAJA2, ZFP30, CSNK1D, GOLM2, LMBRD1, METRNL, PCNX1, HDAC4, ARIH1, FEZF1, LONRF2, ZC3HAV1L, TXN, KPNA5, CUX2, TMEM126A, PHYH, ANKFY1, SLX4, NUP42, WFS1, HDAC5, GFOD1, KPNA1, RTTN, NEDD4, TMEM214, MOSMO, SLMAP, ZNF684, TEX48, SNCAIP, C15orf61, ZNRF2, PLEKHA1, ZNF547, SLC60A1, GNA13, CAPN10, IRS2, KDM5D, DGKI, HNRNPL, TNRC18, SPTBN1, FOXJ3, ZMYM4, ZMPSTE24, ZNF284, PHYHIP, FAM184B, GPR135, CHST15, CDC42BPB, PREX1, PURB, ELOVL7, PTGES3, CADM2, MFAP3L, RABEP2, PLXNA2, TSPAN14, NALF1, MED18, KDSR, TLK2, TBK1, HPS1, ZNF181, TOX3, ZSCAN22, ST6GALNAC5, UNC5C, PRKCE, MYRIP, DOCK1, SIAH2, AGL, ST8SIA2, SERGEF, REEP5, HPCAL1, TRIM71, SLC35F5, CD47, DDX1, ANKRD52, EIF4A2, CD109, SUSD6, PHF21A, NUP54, SLC9A8, ATP11A, ZNF543, DYNLRB1, PRKAB2, CNNM3, N4BP1, MEMO1, THOC1, DNAJC5, DGAT1, DISP1, AASDH, CDH8, PTCH1, CBLL1, KHDRBS1, SMCHD1, RESF1, NRROS, STAC3, WDR11, NIM1K, ODAD1, TRMT61A, PLEKHA2, HNRNPLL, IL17D, ANKRD10, ZNF510, MGAT4A, AGA, D2HGDH, SAMTOR, ABCD3, SUDS3, UBTF, ARHGAP20, TACR3, BTN1A1, ENSA, IGFBPL1, NT5C2, CCNI, RCOR3, STARD5, SP1, SLC30A1, POFUT4, BIRC6, DOK6, APCDD1, PCIF1, TRIM33, MAL, AKT3, ARL6IP5, PSIP1, NCOA2, SLC12A1, LARGE1, KLRB1, PSMG1, MTMR9, MEST, CHCHD6, SYT6, ZNF7, SERTAD2, TSEN2, INSYN1, HERC5, MXRA8, PDE9A, IRS1, NT5C3A, SLC17A5, DLEC1, GRIK2, ALG10, PDE7A, IGFBP1, FAM110C, FARP1, NUDT9, SLC29A2, NCEH1, ASB13, LONRF1, PEF1, STAM, HYAL3, CHCHD5, PKD2, TMEM87B, RAP2A, AKAP1, EIF4G3, UBALD1, LAMP1, PCSK5, TATDN2, HCN1, SLC2A13, EIF2B5, CCT6B, TWIST1, MYBL1, AMMECR1L, FANCA, FBXL20, VAMP3, MTSS1, DHDDS, SDS, PPIG, SULT4A1, KCNN3, FOXF2, BMAL1, LATS1, AP3S2, GATM, ZNF490, ARL5C, CCDC180, ARPP21, MICU3, LUZP2, EVA1C, KCNMA1, KDM7A, YWHAB, ZBTB7A, PPP1R26, ZNF706, FCHO2, ST8SIA6, USP43, CCDC112, CCDC24, HSPA8, FCGR1A, CPT1C, HEG1, SHISA9, OXCT1, SLC71A1, AP1AR, DTX4, ZNF385B, UQCRC2, POP4, USP54, RALYL, PEX2, MRPS23, CACNA2D1, ZNF446, CCDC110, CCDC28B, NSMCE4A, DAB2IP, SLC44A1, SC5D, GLRX5, MARCHF6, RNF146, TBC1D22A, EEIG2, KLHL29, PPP1R12C, ARHGAP5, TMEM263, CELF4, PCDHA11, ADCY1, RIT2, HS3ST4, CDHR2, SLC46A1, ZNF24, HIVEP3, NKAIN3, ZNF30, GPM6B, DPY30, ASH1L, HK2, NAF1, MAPK6, AK3, PRB2, HCRTR1, MSRA, CHI3L1, LYRM2, PTGR3, CEP83, ATAD3B, MYNN, DEXI, JADE2, SETD6, GCFC2, NRF1, MPC1, CNR1, TASOR2, TMEM220, ANKS1B, PPFIBP2, RGS7, NUBP1, MRTFA, SMAD7, RSPH3, SMLR1, PTPN2, HNRNPD, ZNF835, SERP2, DCUN1D5, SLC22A23, PODXL2, RYR2, PCSK6, GALNT17, POGK, SIMC1, TTYH1, EIF4B, TBL3, ARSJ, ZXDB, MAN1B1, KCNK6, HTR7, GOSR2, RBM14, THAP1, SLC10A7, TRIO, SLC41A1, RNF4, PPP3R1, ZNF573, CNTN4, LMF1, HSDL2, CEP78, LPP, CHN1, PGBD2, ZNF467, ZNF583, MYT1L, LCOR, METTL24, POLRMT, SLC24A3, RAB40C, SCARF2, CCDC7, TSPAN5, RNPS1, PPP1CB, DHODH, CYP20A1, KIAA0513, NIN, SAP30, ATP2C2, ZNF778, TNKS, ILRUN, LRRC4B, MAP3K4, PSMC4, DDX6, MANEA, LSM14B, UBE2A, ZNF689, STUM, PTMA, SPMAP2, TMEM171, PHLPP1, GAD2, NUP93, GAS6, ZCCHC14, SEC11A, COG3, SPINK13, USP36, HPSE2, KCNJ4, NRCAM, RAB5C, MSI2, CD46, VAPA, KCTD5, GSTO2, PGGT1B, SERINC5, AJAP1, FGFR2, DSC2, ZFP69, SNAP47, WDR5, PRPF38B, RFK, ABCC8, MAF, KIAA1614, SOX8, IFNAR1, GSS, KCNH7, ZNF749, AFTPH, GPRASP3, THNSL1, FAM169A, PLEKHA3, NUDT13, DCHS1, TRIM21, MCTP1, SENP5, CSRNP1, WNT9A, SVEP1, PPP2R5C, WWC1, SFT2D2, VAMP1, BRI3BP, SPATA20, SMYD2, CFLAR, CENPH, GPX3, AKAP11, TWIST2, ACAA2, DDO, TMEM237, KANK2, MAP2K5, BMPR2, NLGN4X, LETM1, PLEKHG3, RBMXL1, ABLIM2, GSTM4, TTC33, CMTM8, RYR3, ZNF672, ZNF404, USP34, CYP3A7, BCAP29, DVL1, GOLPH3, CCNA1, STT3B, C11orf42, ZNF622, ABCC9, ZNF566, NDST3, RUSF1, SMIM7, ATXN2L, WASL, SNTG1, ZNF33B, CNOT6, MBTPS1, SNX13, SYNDIG1, DESI2, ALDOB, HNRNPAB, NCKAP1, MAN1A1, VAMP4, ORMDL3, ZNF236, ADCY9, ATP5MC3, ARPC3, PAQR5, NUP210, TBC1D4, ZNF512, ZNF462, FAM78B, BCDIN3D, ZKSCAN2, EPHA4, FXYD3, ZNF785, ZNF335, ARGLU1, PXDC1, RAB11B, AMN1, PHF24, NELL1, GPC6, CHSY1, MAGI1, MINPP1, SLK, CRIM1, ZFY, FYN, PPP2R5D, TMEM132D, GEMIN7, MMP25, SNX7, CHGB, LHFPL3, DIS3L2, KCNJ6, NPTX2, RNH1, SLC33A1, ZNF230, TNRC6B, TPD52L2, RICTOR, MARK2, ZZZ3, BTBD3, PCSK2, SLC38A10, ZC3H8, POLI, SRSF6, VTI1B, CCN3, NAPEPLD, ATF1, PACSIN3, DHRS7B, ELMOD1, ACTR3, CADPS, DYNC1H1, ORC5, LLGL2, SAMD4A, NPTN, SARAF, TMEM41A, QSOX1, ARFGAP3, STIP1, ACOT12, GABARAPL2, KLF7, PDC, ZC3H6, PGRMC2, SELENOO, DIPK1C, VCL, EFR3A, STK35, ARHGAP12, TMEM223, PTPN18, SH3RF3, HDGFL2, DDX41, NFASC, SAV1, CACYBP, CYP1A1, TMEM128, GPBP1, SLC16A2, LRRK1, SPRN, CSK, SPATA31H1, SARS1, KCTD12, CSDC2, TIMMDC1, TOP6BL, SAMM50, EHBP1L1, CLUH, CELSR1, PIGH, PGLS, FGGY, ZNF143, ZNF569, ITPKA, GFRA1, GMPS, DCHS2, PLSCR3, HUNK, KLHDC1, TMEM235, KLF10, LRRC8D, CUL5, TMEM255B, ELOF1, EPB41L3, CFAP20, MLYCD, CBLB, CHRM1, CAMKK1, CCDC97, NYAP1, RAVER1, NKAIN2, LZTS3, LGI1, ANKAR, MYO5A, ADGRB3, FOXN2, DNAJC21, THNSL2, KPNB1, GNPNAT1, SRPX2, NLRC3, AIFM1, RGS12, ZCCHC2, CFAP69, ZNF317, SLAIN2, TACR1, GDF9, NEIL2, ZBTB45, EIF3A, GPC4, ABI2, BRSK1, DPY19L1, ISY1, EPM2A, PSMC3IP, COXFA4L2, ZNF274, GNAT2, KCNB2, LEKR1, CFDP1, PAXIP1, GGH, VSIG8, INTS6L, MAP3K10, MPRIP, ZNF585B, ZMYM2, TMC1, GTF3C5, FOXJ2, TTLL3, PCDH7, ZNF124, DNAH9, TMEM63C, KCMF1, HTR1E, RUNX1T1, FAM13C, NOM1, CTNNB1, POMP, MADCAM1, ROR1, C11orf24, E2F3, ZNF793, VSTM2A, ADCYAP1, ZBTB2, ST8SIA4, CLPTM1L, PM20D2, PDE12, CDC42, GRPEL1, GPR19, ANP32A, RBM34, SIGLEC16, STXBP3, PRR5, BAZ2B, PCDH11X, LTO1, SGIP1, MEGF10, FHIP2A, ARAF, RNF103, B3GALNT2, KCNQ5, KCNJ9, CHD3, CFAP52, EXOC2, CCK, RPP40, ARAP1, GLT1D1, ZBTB20, RALGAPB, ARHGAP32, OSBPL1A, NOL7, CMPK1, CIPC, WDR17, ZDHHC14, PTPRG, RWDD1, PSKH1, LEMD2, PRDM5, MTCL1, PPP1R21, SMPDL3A, REEP1, HEATR6, ELN, SLC25A24, ZC3H7A, TOLLIP, CDC7, ABCB7, ZNF777, HAAO, CFAP36, NT5E, IVNS1ABP, NDUFV2, PTPN23, TAF11, SEPTIN3, PDE5A, BTF3, RPL21, RAB1A, WHAMM, MAP7, TRIM62, YTHDF3, C1orf198, LSM8, PTPRK, ATP5IF1, DNM3, PREP, TFB1M, RPL37, CCNDBP1, GATAD2B, SH3BP4, PPP1R1B, BTBD9, GLRX3, SGPP1, STX4, ECE1, MCUR1, DUSP5, ADAP1, INSIG1, FCHSD2, NCAN, U2SURP, YES1, CDK11B, RHBDD1, CSGALNACT2, SYF2, NBEA, ZNF135, CSPG5, BIRC2, PHF10, SEZ6L, SCG5, GRM1, ZNF837, GCSAM, KCNMB4, PTTG1IP, STAMBP, HSPH1, PPP1R37, TMEM63A, DOCK5, PTGS2, ADAM17, MICAL3, CHRNB2, BUD23, PDXDC1, MAP6, VSNL1, EFNA5, TPP2, RPN1, DNAAF9, NME9, SYT14, ZKSCAN7, ATP2A2, IPPK, PRDX2, MATCAP1, ZSWIM2, GAR1, GCLM, CNOT6L, PCDHA1, SOBP, MEDAG, CPEB1, WNT11, PJA2, CNNM1, TCP11L1, KHK, CKAP2, OMA1, JMJD1C, GALNT1, OLFM2, NRG3, PNPLA7, ZDHHC1, ZNF892, RNF175, MPV17L, GORASP2, CNKSR2, GALNTL6, HIGD1C, GINS3, HSD3B2, YIPF2, HSPA4, ZNF594, ACP7, PCYT1A, ATP2B1, SUGT1, ZNF432, TRAPPC8, LIN9, ZFHX3, PTCHD4, MAPK13, BLCAP, MMP14, PDHB, EPHB6, BLM, TMA16, EFHC1, NRBP1, CRTAP, BLOC1S6, LTK, RANBP3, KIAA1549, BRSK2, URM1, FBXL17, PPP3CA, ZNF165, CNPY2, IFNGR1, SEC63, GRK1, FAM193B, POC1B, EEF1D, RBFA, KCNK10, HYLS1, UBAP2, CCDC93, PUM3, ANKLE2, PPP4R1, MARCHF1, CUL3, SNX9, ZXDC, RANBP9, SLIT2, CEP170B, RAB40B, DSC1, TIMM44, MAGI3, FSIP1, MSRB2, ABHD2, RNF112, POGLUT3, ZNF780B, TOR1AIP1, FBN1, SEC24C, SENP3, TPBG, DUT, ABHD1, DNAAF2, DRC8, TTC8, PCDHA3, ABHD3, CCND1, FAM135B, ARF1, SNRPA1, PHF3, SPATA4, KIF23, NXPH1, SRF, SPG7, SCN9A, PODXL, GANAB, SPIN1, POU6F1, CHPF2, CDC5L, TMEM178A, KATNAL1, ARL2, FBXW4, DSP, ETF1, TSPAN7, SCAF11, SF1, FGF11, FAM131B, RELA, GALNT12, PRKACB, GRIK1, CCNC, PTDSS2, ADRA1D, CNBP, MMP17, POLR3B, CKS2, NFE2L1, SMPD3, GPRASP1, DTNA, CNRIP1, MARK4, FUT2, CNPY3, CSMD1, TAGLN, SIRT5, PLGRKT, ZNF630, KLHDC2, MKS1, TMEM59L, GLS, FBXL19, FUBP3, ZNF804B, ZCCHC24, ENOX1, ADAM10, ZC3H4, ATP13A1, DOLPP1, STBD1, TSC22D1, ERLIN1, HEXA, LARP1B, ANXA5, SPATA32, DELE1, SYCE3, IFT52, HNRNPU, LDLRAD4, RILPL2, NSMAF, CLOCK, EIF3L, CCDC174, KAZN, CLIP2, INPP5A, NOP56
Column: 12864_2013_6226_MOESM4_ESM.xlsx-Novel_bidirectional_promoters-Unnamed_2

Genes (6): TEAD2, ZBTB7A, AHR, ZBTB14, WT1, HIC1
Column: 12864_2013_6226_MOESM12_ESM.xls-Sheet1-Unnamed_1
Caption: test, p < 0.05 after Benjamini-Hochberg correction & odds ratio > 1.3, Additional file **12**  Additional file 12: Table S9: Lists transcription factors showing binding site overrepresentation in NBiP. (XLS 24 KB)

Paper: PMC4094773
